Source: Rummagene, which extracts columns of genes from supplementary tables. Genes are given as human symbols even where the study used another organism, and not in the table's order.

Genes (2489): DSTN HERC1 STK17B ZC3H13 TARBP1 CHD6 PANK3 TFEC GATB GCNT2 SHTN1 CAPZA1 RYK ASPH TTC27 DHX15 MANSC1 BCAS1 TTC28 PIGK KTN1 NOS2 DDX3Y SVIL LIMCH1 AHCY NDRG2 SLC44A1 NUP98 SHH NACA NRBP1 ZNF85 LY75 WDR1 CALCOCO1 KCNJ8 TFG SARAF LRRFIP2 ARID4A OXCT1 RNF170 FNDC3A ATP1B2 MTDH FYN PPP1R12A KLHL5 SGK1 LTV1 MYNN FAT1 TMEM164 DIPK1C QPRT ITIH5 CELF5 AKR1B1 DNAJC5 HLF SCN3A GRB10 ZNF316 ZNF382 ABHD16A TMEM117 CACNG4 PARP4 HEXB DCHS1 SOS2 OMG NMRK1 PCDHGB6 GTF2A1L PLAUR TIPE2 ZNF91 LUZP2 RAB6B TPCN1 MPPE1 UHMK1 OSBPL2 RAB2A CDK19 STT3A ZYG11B RNF31 SLC38A6 IFNGR1 ZNF672 MKLN1 HM13 MINK1 PIR SESN1 ABCF1 PNMA8A CHL1 TASOR2 MCCC1 GDI2 RAP1GDS1 NARF PIAS2 ANO2 PCDH15 ATP5ME MARCHF1 MAP4K4 BNIP3L MIER3 ACVR2B APBB2 TSPOAP1 VPS29 ATP13A3 SUGP2 RPS6KA2 IFT27 ALDH6A1 GOT1 ANKDD1A BRWD1 ARHGEF6 DRC9 PGK1 MAPK1 IFFO1 GLRB GMNN AZIN2 RIF1 TCEA1 MAPK10 LMO4 IL17D PICALM KLF7 RABGGTA CCDC80 VPS37A SRSF5 RELT FAU SMDT1 NOP56 DST EIF4E FNIP2 ITPR2 MARK3 SLC1A4 RBFOX2 ALDOC LEMD3 MAPK3 RBM41 MZF1 KHNYN PHYHIPL DDX11 PLXNB3 ATP5F1D RRN3 DMXL2 PRKX KRAS CEP85L KIAA1549 POLG ZFP30 PAG1 LRIT3 SPG11 CAPRIN1 H6PD PTP4A1 ARL5A FBXL20 AKR1C2 POGK DKK3 SBF2 MYO9A MIA2 SH3GLB1 NEDD8 CHD4 BTN2A1 GYS1 STX6 RTF1 CHST7 TIMM17B SPAG7 CNPY3 ACOX1 CA3 PRPF3 ZBTB25 RFT1 NBPF8 PHC3 ZNF730 CYTH2 FRG1 DUSP6 ACTN1 PCDHGB1 SCRN1 MYLIP ZMAT3 CD68 FLNA CACYBP NEK9 SOWAHC GLI3 SCCPDH ADD1 ZNF519 ELN SDC4 ACSL4 AKAP11 GPAM CAV2 HINT3 SASH1 RP2 SPRED1 KIF3B CDKN1A MARCHF6 HEATR1 CCNH MRPS25 UQCRQ DUSP1 BLOC1S6 GPS2 MAGOH PRPS1 PCDHGA3 KCTD20 ARHGAP11B MRPL34 SRPK3 ZFAND5 PPP3CB SNX27 TRPM7 CLUL1 ZBED4 NEK1 KDM4C DHX32 ADGRF5 EPB41L1 WASF3 PLS3 SPEN MAP6 CFH ARID1B TRIM44 ZNF665 UBXN6 QKI SEC16A FLOT2 UBA6 STON1-GTF2A1L NPTN VAV2 PRICKLE2 ACAT1 CLASP1 APMAP ATAD3B CLCC1 DDX17 WNK3 AHCTF1 DICER1 HIPK1 CA5B KIF5C TMEM132B AKAP12 CAMKK2 UBA1 SLC4A4 FPR3 WWC1 COPG2 SAMD4A TJP1 NF1 SLC38A2 SCD5 MICU3 SNRNP70 NUS1 COTL1 MCF2L2 NSFL1C PTPN9 TMEM258 C4B BCAP29 CHST10 TUFM COL9A1 CDR2 PRR5 TMEM43 COX15 NDST1 PRRC2C CNN3 MDM2 COQ8A CD99 DNAH6 TRIM33 EPB41 SRI MRPS16 GNPTAB PREX2 NEO1 CST3 AFAP1L2 EVI5 NOVA1 MITF ABCA2 NBPF11 SLC35E2B BRD9 SLC40A1 YIF1B PDGFB PEX3 RCN1 MNAT1 GCLC TRIM66 COPG1 FDXR TRO DENND6A SLC25A40 ZNF17 CSPG4 DNAJC21 TBCE KIAA1549L ADCY2 ANXA4 PPP2R5E RNF112 TMED5 PDRG1 SP140 DNER SNW1 TNFRSF11B IGSF9B SOCS5 MEGF10 EIF4EBP2 POPDC1 CGGBP1 TRHDE SCFD1 SEC62 CTNNA1 RAB14 PON2 EVI2A ACAP2 BAZ2B RCCD1 GNAI2 ZNF19 EPN2 WDR7 RFX2 SLU7 SEMA5A DDX46 TCTN2 RPL30 DNAJC3 MAP3K2 USP11 ATP1A2 EIF3M TAPBP SUCO MED24 MSANTD3 NOP58 PCDH17 ZZZ3 ATG4C ZDHHC14 TWSG1 ALG13 CRYBG3 SLC5A3 TNK2 GDPGP1 VTI1B ZNF236 AIMP1 PNKD CHD1L SOAT1 SLC39A9 AZGP1 SLK AP2B1 ARHGAP21 ADAM22 ATP2B1 PHF14 SERINC1 NDUFAF6 SPX NDUFC1 ZNF174 LPGAT1 RPS27L TSGA10 HHIPL1 TPD52L2 CHP1 GRIA4 AKNA IKZF2 ZNF254 NOP53 ACLY OLFML3 VMP1 UBAC2 HBD SCG3 TIAM2 TMEM131 ATP2B4 RTN4 ROBO1 RPS3 RPS14 OLIG1 SUN2 PCCB ZEB1 MED15 ZKSCAN1 RNF4 PMP22 SLTM VN1R1 EFR3B LRRC47 FUBP3 POLK LRP6 ASB1 SEC16B PTPRG LYST CACNB2 WSB1 STX5 GAA CHST12 NSUN4 ZFYVE26 ZNF620 TYW1 CNOT1 POLR2E DMTF1 SRP19 BNIP2 SULT1A1 CLEC2D SNX30 PPP1CB FKBP10 CTCF ZNF462 GABARAPL2 DHX38 ATP5F1C GUK1 CDC42BPA CLDN10 RIN2 METRN SLITRK1 SEC61A2 PLAU EPC2 HNRNPR GOLM2 UNKL FKTN SORCS3 ABCD4 PCDHGA12 TLR4 CCNK PCYOX1L SCD SLC38A1 BIRC6 ZNF589 EBF1 BACH1 PDIA6 PPCS EED TSPAN6 PPT1 PER3 CCL3L3 SPIDR COBL RSL1D1 SSH2 CAPN10 KLHL3 CARD8 STARD13 GGCT KLF9 ERCC3 ITGA6 CAAP1 CBX8 RTF2 HSP90B1 EPHA2 SLC71A2 AP2S1 BCKDHB PSPC1 SPOCK2 CRBN HARS2 DPH1 PHLDB1 XPOT STYXL1 PRKCA PCDHGA10 TRDMT1 TUT7 ANKRD44 SIRT2 PCDHA6 KLRC2 CTSB MAGI2 TLR1 CBFA2T2 SDHA AFF1 CLPTM1L WDR20 RAD50 DERA MTFR1L PPWD1 CLVS1 KBTBD7 ITFG2 ANXA11 MAFK ATL3 NUP210 TPD52 SPARCL1 ZNF626 EIF3F ETF1 WWP2 RPL27A BPNT2 SYNCRIP DENR BBS5 CCNT2 THSD7A KLF12 DIS3 SEC61A1 SLC22A17 DOCK8 THUMPD1 NFYB RAB11FIP2 ANGEL1 LILRB1 ZCRB1 NOP16 MFAP3 UTP6 CREBZF TIMM23B TET1 EIF2AK1 UACA CAPZB RPL11 TAF1D COPB1 TOP2B ADAM12 BORCS5 WDR33 SMARCE1 RFX1 CMTM4 TIMP3 FBXL15 SET CDC42 MT3 STOM CDK11B DNM3 IL11RA MIB1 SLC44A2 FAM171B CAMK2D NKD1 RBM19 TMEM163 MSMO1 ARPC1B TOMM70 VPS26A MRPS18A NIPAL3 MOB4 MBNL3 KLRC3 CPAP THBS4 PDHA1 NDUFB6 SLC39A1 USP34 MYOF CAPN3 SLC39A11 SESN3 GON4L AZIN1 RHOBTB2 HEXA FAM228A MTMR11 AHSA1 CLPX CEP170 YEATS4 RHOBTB3 PM20D2 MON2 PCF11 NOP14 ZNF783 NPEPL1 NEBL PCDHB10 KLHL2 PPA2 TESK1 NUDT21 RBM25 CDK17 BFAR SETD7 SKAP2 FOXN3 BAG6 SENP1 JTB DOCK4 TPT1 ABCG1 HOMEZ BROX SRGN SEC14L2 ARL6IP1 MTMR10 TLN1 CDS2 PIP4K2A HGS FARP2 RETREG1 TRA2B WDR26 DGKA ODC1 RELCH ATRNL1 DOCK5 PUM2 XRCC6 ZNRF3 AQP4 CEBPZ THRAP3 ARHGAP6 RHBDF1 KIF5B GLUD1 PLA2R1 LYNX1 CEP68 TNFSF13B VWA8 RBM17 XKR6 HSD17B6 ZSCAN5A FGF1 RSRC1 GOLGA3 HYAL3 NUMA1 DDB1 MAP4K5 PTN PKN2 DYRK1B KIF13A PREX1 JAK1 MTMR9 ANP32E VCL FST ZNF141 CBLB FERMT1 ZNF510 ATXN3 EIF4A2 MGLL DSP ITGB5 SLC1A2 GPR75 OS9 BCHE RSRC2 ZNHIT6 DCTN5 UBR2 OSBPL5 ZBTB39 PSMA4 HNRNPA2B1 DCLK2 ZNF506 LRP3 NPHP3 AKAP6 STARD3 PRR4 AGO3 ZNF33A RGS1 DDR2 PDGFRA CSPG5 PLK3 AASDH ASCC1 FTH1 GALC PCDHGA4 RHBDF2 ITCH ATF2 HERC5 B4GALT4 BEX1 ETV1 CKAP4 SDHC XPO7 IL6R YES1 TMEM109 OSM PPHLN1 SRSF2 ZBTB18 EIF2B5 SLC23A2 COL11A1 ISG20L2 SLC15A4 CYTH1 DDX50 PRODH SSBP1 PPARGC1B N4BP2 SMCHD1 EHHADH CHD7 LDHA BUB3 ZMYND8 CENPC TPST1 RBMX SUPT7L EEF1G GALT TCERG1 SLC35B1 H2AZ1 QSER1 RASGRF2 SCARB2 CSMD3 FANCC TTC19 NAA50 PILRA TRIP6 ZNF439 HIPK2 ATXN7L3 ESR1 ATXN10 RABGGTB SIMC1 APPL1 CHD9 ANKMY2 PIBF1 PSMG1 YTHDC1 EIF5 PRDM2 DSCAML1 KIF1B KIF2A MTURN FSTL1 NAV1 LAMB2 ANOS1 CHADL GNPNAT1 EIF2S1 ATP9A HNRNPUL1 FRY RAB6A PPM1L SLC60A2 PFKL PLEKHA3 CYP4F12 ZNF207 GFAP KLHDC10 SIPA1L2 NDUFB2 VAPA CCDC88A CYBRD1 ZNF614 SMG1 ABLIM1 GSN PNISR CCL4 RPL6 LNPEP ARAP2 CALCRL MED17 NABP1 BMP2K L3HYPDH AGO1 TRIO STXBP3 HSF4 NEDD4 DYNLL1 PYGB DNAH1 CXXC4 KDELR2 TBC1D23 KIFC3 TCF7L2 CCT6B RPS6 TCP1 LMO3 MPC1 HP1BP3 AP1B1 EDN1 ZNF417 ANO3 HSD17B4 GPATCH2L NIPSNAP2 TAF10 ASCC3 TMBIM6 TRIP11 XIAP EPS15 TAS2R14 PLCG1 SCIN TMEM65 POLR1F LAMP2 ATRX ZFYVE16 HMGB1 FBXO10 TMX1 NGRN CSNK1E SUMF1 C1R SMOX SIRPB1 MDK PRKACB RITA1 C2 BCLAF1 EZR TBC1D1 DCAF16 CCDC92 PHPT1 SAP30L MLEC CCDC50 GOLT1B PAFAH1B1 CHST9 HNRNPH1 NDFIP2 PARP1 DRP2 EAF2 CCND3 NUP107 PPP4R1 PCNX2 APPL2 ATP6V0B ABL1 AVPI1 RPL15 N4BP2L1 DISP1 ARHGEF10 TSNAX ERGIC1 C1QC ABI2 RAB11FIP4 TMTC3 DCBLD2 IFITM3 GRID1 BBS2 DPH6 SFXN2 MAF ITGAV ATG16L1 LRP1 TMEM192 PLEKHA5 TANC2 ZNF676 DRC4 LRP4 DPP8 MSL2 ATPAF1 EFHC1 CALCOCO2 CBX1 SDCCAG8 CLIC2 AGPAT3 NUP58 TTC12 PPME1 KIF26B LGALS3BP CREM CYP4V2 POT1 MMD2 ZNF768 PCIF1 PWP1 LRIG2 ADGRL1 PCDHGB2 UCK2 NDRG4 C1QBP MKNK1 RAB31 GALNT18 RPL35 DPYSL2 CISD2 CEP70 CCDC142 GPX7 PLA2G2C ZNF248 APLNR IGFL2 SDC3 NOTCH4 DPY19L2 PKM FGFR1 ACER3 PCDHA11 PKD2L1 TECTA H3-3B MANBA PTGS1 PCDHGC5 TSPAN3 RALGDS UBAP2 HIF1A KMT2E GRIA2 TMSB10 TADA2B CA5A MFSD6 ZNF774 XPO1 TMX2 TF USP37 TSN POLE4 ZNF221 CYB5R4 METTL9 MYT1 YWHAE MAEA SDCBP MCF2 PIWIL4 ZNF117 MAP2K6 ZNF37A AMZ2 UBR3 DDX27 PTK2B LMAN1 CYB5R3 KLHL42 FAN1 ANKS1A COMMD9 PLP1 FKBP5 HSPA8 CATSPER2 BEX4 ELMO2 ABL2 ZNF664 OSBPL8 NRCAM UNG RBBP6 GPR108 FKBP1A ZDHHC11 HDAC10 MED20 DROSHA SNN CELF2 TSPYL2 SYNDIG1 SMIM8 SPECC1 BBX PARG TIFA GPRASP3 PREPL TMEM167A ABCA1 RIPOR3 SYT11 UQCRFS1 PAQR6 CYP4F11 PARD3B DUSP16 NUP188 PCGF5 TMC6 ITGB4 RHOB FN1 ATP5F1B CDH19 GUCY1A2 PLEKHA1 NFIA STX1B WDR75 SEC63 KLHL11 EDEM2 PEA15 GMFB SORBS1 VPS36 ARPIN BDP1 ANXA5 ZFP3 SHC3 IPCEF1 MYEF2 RPL19 PRDX1 STAG1 GNAS ZNF302 PRORP PRDX6 ADD3 CCDC82 ABAT SMPD4 NTN1 VCAN NR3C1 CTNNBIP1 OTUD6B UBB LYRM2 RBM23 GALNT15 TMEM50B ZNF343 MACF1 QRICH1 NOTCH2 TESK2 CSK KPNA6 ZNF586 ATL2 SCP2 MMD CBX5 SUN1 RSF1 PARVB TPR RHBDD2 NLGN4X LEPROTL1 CSNK1A1 ZYX APC OPTN NAMPT MMAA IPO7 UNC80 FBXO7 TP53INP1 NFE2L2 C3 CCNT1 SNAP29 THY1 UTP25 ZMYND11 TMEM63B SMAD4 TAS2R19 PCED1B ASH1L ZNF500 UBE2K OCIAD1 ZNF793 LTN1 USP3 ERO1B RLF OGFOD2 TRIM2 SLC25A36 AGPAT5 HOOK1 RUFY2 SCYL2 MSRB3 USP4 EIF3J FEZ1 ARSG NUDT6 CASP8 AIG1 MPDZ MNS1 CAB39 ZNF785 PCSK1 NRDC GPRC5B ARHGAP5 NOL6 PTGFRN CP DDAH1 TMEM87A PMPCB N4BP2L2 FBXO31 P2RX7 ZNF263 ATP5F1E MED13 PCDHGA9 RNF38 ZMYM2 PAMR1 TTLL5 CTNNB1 GPSM2 IPO5 CCNL1 SPTBN1 FAM168A DDX5 PHTF1 TMEM255B NR2F1 DRAM2 TMEM255A AMN1 EGR1 DHX29 GNAI3 CITED1 TMEM106B ICA1L PDK4 DGKG ALDH7A1 ERBB4 CPEB2 TGDS TRPM3 NECAP2 RAB5B SKP1 PCDHA1 LRRK2 CALM1 TNRC6A GALNT1 COX18 TMEM115 TMCC3 SON RGS3 SLAIN1 LIN7A ZC4H2 RNF152 CDK6 ARRDC4 AKT3 FUCA1 GDI1 NDFIP1 RABGEF1 ADAM32 CD83 RNF139 RDH5 HDDC3 NCALD RPL24 CLDND1 LSM4 DEPTOR HNRNPH2 GAL3ST1 WDR11 JDP2 ANKRD36 LAMTOR4 HSD17B14 LGMN RNPC3 TOMM5 GRAMD2B UFM1 SGK3 GATAD1 ARHGAP29 ZNF621 TRAK2 TSC1 TYROBP OSBPL1A METTL15 ZNF662 SMURF2 ARMC9 TSPAN11 IGF2BP3 LMO2 GNAZ ANKIB1 PECR CCDC6 LYRM4 CUL3 GDAP1 ACTG1 ZEB2 EIF4G2 ZNF616 GLUL MRC2 PDK2 CDC5L BEX2 SLC44A5 FUOM RPL3 MECR PHLDA1 KRCC1 SREBF1 RPL7L1 KPNB1 RAPGEF1 JAZF1 ICMT EEF1D TNIK GAS7 CADM3 TBCB PCDH11Y POLB DNM1L USP48 AKR7A2 VIM TM2D3 RPN1 TNFRSF21 ZNF577 ST6GALNAC6 BOD1L1 XRCC5 ANKRD40 IFNAR1 SLC27A1 ZNF28 TMOD2 PSME1 CCDC47 PTPN13 SMAD9 MLC1 RAB21 CTSC OGFR NFIB TNKS2 PHF3 SCN1A TTC17 SPOCK1 PCDH9 PPM1K MED31 SLC7A5 LHFPL2 ELK3 NAA40 RAB3GAP1 NME3 LDLRAD3 MRPS31 ATAD2 SMARCA4 GHRL GTF2H2C PTMA TMEM9B NEK7 NAA35 NLK NT5E PTPN4 KIF27 NSD3 MAF1 NPDC1 AGL USP2 TMEM62 SELPLG DEGS1 NCAM2 PRKAA1 CLN5 ELP2 ERC1 ZNF419 ERBIN SEC24B RANBP2 DGCR8 BST1 ACTN4 EMP1 ANAPC16 IRF2BPL ZNF559 EPAS1 SNX3 ATAD1 DYNC2I1 RASGEF1B RNF123 ZNF443 CAMK2A TARDBP SPAG9 MAZ FBXO30 NBR1 SEL1L MAPK4 ARL17A ACSL3 GET1 TAF11 WDR3 RC3H2 ATP5MF RAB5C MBTD1 PABPC1 AHNAK KDM4A A2M PHLPP1 AGPAT4 NPC2 LFNG SNTG1 RAP2A TRAPPC9 CD163 LTF CEP350 DCLK1 LNX1 GBF1 KLRC4 HNRNPA1 SBDS LSAMP KRR1 CCP110 CALD1 NACC2 WDR55 ASAH1 RANBP1 PSMA1 RPL31 CPNE1 HERC2 PDZD2 GRIA3 GID8 PRKAR1A ANAPC4 EZH1 CADM4 ACADVL ITPKB LGALS3 PAIP2 NUP160 SLC9D1 ARHGAP20 PLCG2 SOX5 TREM1 MAGI1 PTOV1 GAD1 H2AZ2 KYAT3 DOCK9 SPCS1 ALKBH7 IDH3B OAZ1 ICE1 BRAP HTRA1 SLC6A1 KBTBD11 MCFD2 OMA1 RDH11 DLD PPIG ELL2 CSRNP1 DDX60 ZBTB1 PPP2R1A HDGF EIF3I FAXC FTL IFIT2 PDPR CLK4 SNX22 VTI1A EHD3 ZNF615 ZNF544 HUWE1 MAP1A PXYLP1 SLC11A2 PCDHGC4 VDAC3 STX2 APOD SH3BGRL OSBP USP9X EMC7 PCM1 STAU1 TSR2 CDK14 U2AF2 STK32B GUCY1B1 PPM1B RNF20 RNF149 RALGAPA2 MTERF3 STX16 B3GAT2 FSIP1 CCPG1 OPCML BTG1 BLTP2 WNK1 CENPB ANKRD36C SEZ6L LSG1 FMNL3 PMS1 GET3 VPS4B MEF2C NDUFA5 RBM5 TRIM9 PCDHGB7 PCDHGA1 GAS2L3 TK2 HNRNPDL PMP2 FHIP2A ZNF195 PCDHGA8 BRD2 ZNF587 BTBD8 HINT2 CS APOE SYP MMP16 SNX10 EXOC3 TSG101 RALGAPA1 NKAIN4 THOC1 APPBP2 RHOA RBAK CLIC4 NISCH PKD1 CNP RPS20 CCSAP PSMD2 MOK ZMPSTE24 HEATR4 PSME2 ELF1 PSMC2 SUMF2 RNPEP POPDC2 SYT16 RGS17 RABEP1 TUBA1A THBS1 HSPH1 VAMP4 PDE4D COPE ELOA LRRFIP1 PPP2R5C TAOK3 HBG2 NDST2 XKR9 SAT1 LIMA1 TNPO1 TFCP2 STAMBPL1 KDM2A DTX2 KCNA6 ABHD2 HSD17B11 GMFG NPEPPS CDH6 ATP13A4 PMEPA1 MAP2 EP300 HAUS2 CIRBP IL6ST METTL24 ALPK3 ACSS3 HSPA5 PTBP3 RDX PPAN GOLGA7 MTPN ST7 ZC2HC1A TTC3 RABGAP1 SLF2 PHF12 FAM135A GALNT8 FAM234B OPHN1 RPS6KC1 MARCHF5 COA8 CLCN3 YME1L1 NUCLEOLIN APOC1 RHOT1 TMEM245 PALD1 EHBP1 CLCN4 TMEM231 SRPK2 PACSIN2 MRPL24 FAS NDUFAF4 ZFP36L1 DCUN1D3 AIP MAN2B2 PIKFYVE GTPBP10 FAF1 ZNF562 ZNF93 SRSF3 FAAH2 ADSS2 ALDOA NFYA FNTA NTRK2 FEM1C KIFAP3 ABCB8 CC2D2A RPL10A METTL2A MSR1 PSAP RNF130 LDHB MCF2L ALDH5A1 GAPDH PCDHGA11 ZNF648 MATR3 IDH2 FZR1 KDM3B ATP2C1 TRAPPC3 GNL3 PSMB1 NRP1 SMARCA2 TULP4 TAX1BP1 YTHDF3 RAD18 NQO2 RAB3IP ID4 TMED2 VWF CD81 PAN2 FERMT2 SUPT6H SLC25A16 TXNDC15 SPARC CA2 CTNNA2 ENPP4 PAPSS1 MRPS24 USP24 RRAGA TMEM184C PCDHGA6 ADHFE1 SLC4A5 ADGRG3 SSB ZNF420 ATP1B1 MRPS30 VIPAS39 MAP1B CNIH4 TAOK1 LYZ HNRNPD SNX11 SEC14L1 PCDHB5 BMAL1 ADAMTSL4 NUDT12 CCAR1 ATE1 SLC13A3 TNC TBX2 SAMHD1 PLAAT1 FLYWCH1 PYCARD PRICKLE1 RNF19B PIK3R1 RPE RFLNA NCOA2 GADD45B ZDHHC21 HECTD4 ETNK1 PEBP1 NBAS MAX HIVEP2 CES1 UNC13C CAMSAP2 ANKZF1 SH3BP2 HS2ST1 NAPB RNF10 CCDC22 OSMR CTSD APP LONP2 PTPN21 SULF1 ITGB8 VPS13D PCBP4 IQCE TMEM170A CDC73 MPHOSPH9 ZBTB37 RPL37 SLAIN2 PSME4 ARHGEF3 SPAST FH MFSD11 GBP3 BICD1 TRPM8 ZNF525 PCDHGB4 CD44 IQCH MAST2 ACAD8 CYCS ZNF3 MIMS2 ZZEF1 GLS CHD8 CSMD1 FEZ2 GBGT1 UBC SYT17 TBL1X CCT5 FABP7 STRN ACADL ATP6V1A CD59 SLC25A3 ENO2 CYP51A1 OGFRL1 NDRG3 TTC32 DCN MMADHC CLU SSUH2 ZNF197 HMG20A IFI16 DTNA PXK ASNSD1 TMED7 FKBP4 ANKRD13A RPS11 PTPRC TRRAP CPM PCDHGB3 CDK11A RND2 KCNB1 DCUN1D2 MSH2 WWC2 EEF1AKMT3 ZNF83 NOD2 BAZ1B BLTP3B UAP1 NME4 KDM7A ZNF18 RDH16 SAFB2 SLC12A4 SECISBP2 EDIL3 CAPN7 CD22 PCDHGA2 ZFP1 AK1 SHISA9 TSC22D1 FMNL2 CPE ZNFX1 POP4 RAPGEF6 ALDH18A1 GANC PRPF38A GNPDA1 SORL1 RBM38 TOB1 LTA4H PALS1 CDC14B FGF14 DERL2 CLIP4 NES TSC22D3 SCML1 DNAJC6 CHMP4A EEA1 RCBTB2 ZNF528 TCEAL3 FOXJ3 G3BP2 KLHL22 AKAP8L COPS7A PLXDC2 APLP2 ATP6V1C1 TTC13 KLHL7 GRAMD1B ARMCX5 LRP1B CLDN12 DDX49 FBXW11 ZHX3 ZNF711 MTHFD2 TEX9 CHST6 RASSF4 IGIP PRR5L ARHGEF2 RFTN2 NCOR1 USP7 GALNT11 APBB3 PTEN LAP3 TNR ARPC5 TPRN ADRA1A CCND2 LRRC27 SCARF1 THAP3 PPP1R9A ZNF708 CKB MGAT4B REPS1 SYNE1 GLB1 POLA1 PSAT1 BTBD1 PHKA1 KCNJ16 CANX MCL1 MDN1 RNF141 DPYSL3 GOLGB1 CTSF CCNYL1 USP46 EFEMP1 ST6GAL2 CLTC ANKRD10 CTBP1 SEC22C EIF2B3 PFKFB3 PRELID3B SORCS1 KDM5C NXT1 PCDHGA7 RFX3 TBL1XR1 MCTS2 SLC7A6 ENO1 SF3B1 RCOR3 RFC5 APCDD1 PTPN11 DTD2 ITM2B NRF1 TCF12 CNTN1 NEDD4L B3GALT5 MKRN1 RAPGEF2 TM9SF2 TMPO DCTN1 LAS1L FAM107A CREBL2 ZNF627 TXLNA DDX1 KIF1C STX7 ARFGEF3 SP3 MAT2A IDS KMT2A SLC1A3 PCDHA8 KLC1 TLCD4 RANBP6 GEMIN5 MAPKBP1 IMPACT WDR74 PFKP PTS ZC3H11A SARNP MDP1 SLC29A3 CASK MT2A SNURF NAV3 CD9 DNMT1 CRIM1 MFGE8 RORA ZNF180 GLT8D1 OSBPL9 YTHDC2 PES1 ZNF346 AGO4 ZNF275 KLHL27 EIF2AK2 F3 PAFAH1B2 RPS8 SCARF2 APEX1 ARMCX1 GBP4 NTRK3 GIMAP2 VAPB COMMD6 MT1F TNRC6B PRDM5 IGFBP5 OAT ARPP19 CCDC62 LAPTM4A SRP9 GRIK2 DCLRE1C BMPR2 DFFA GPM6A ANKFY1 NUCKS1 ADAR MAVS TTYH2 CASD1 RAB7A OR1L4 ZNF32 TMT1A ST8SIA1 WDFY1 CPSF6 TTL HNRNPH3 ABCC8 PDPN GIT2 ILKAP CSDE1 TIMP2 TLK2 POLR2D MAP3K20 CTTNBP2NL NUDT10 FHL1 NCAM1 HDLBP SOX2 ELOVL5 TSR3 HMGCR PIK3C2A SRPX ZC3H15 GFM2 ECHDC2 SHC2 ZNF880 MID1 PDE4DIP SERPINI2 EIF4G3 ZNF75A CHD2 CCSER2 NELL2 CCN2 HSPA9 RPL34 CD74 KCTD9 IDH3A IST1 ANKRD17 RBM4 PACC1 GPD2 PLPP5 MRO LRRC37A3 ELP1 GRIA1 ZNF100 ACTB TMEM59 UQCRB PABIR2 DYNC1LI2 RAD54L2 CROCC PRP4K TBC1D5 TNFSF9 ATP5PD DOP1B ESF1 WRN SLC39A5 SPSB3 ZNF106 CFAP20 PSD3 TP53BP1 SPP1 KAT2B SMARCA5 METAP2 CTNND1 SOX6 MVP G2E3 SUZ12 STXBP1 SRP14 SPATA6 CCN1 DHX33 HSPA1B CEP152 RTN3 PCDHGA5 PCDHA9 UBXN4 ZNF606 ARID4B POLI PLPP3 TMX4 XRN2 YIPF4 PTCD3 ZNF112 MZT2B PTCHD1 ARHGAP31 FMN2 TRIM28 CIITA FBXL8 CMTM6 PLEKHB2 CXCR4 SRSF1 MYO5C RHOF CLK1 USP15 ACSBG2 C1QTNF5 IMPG2 NSA2 RBBP7 TSPAN7 PDZD11 MGAT4A SLCO1A2 SRRM2 EIF4A1 UBE2D3 MORC4 JMJD7-PLA2G4B ADAM28 PRKD1 VCPIP1 LRIG1 RBL2 PTDSS1 ZNF175 EPHB1 SMARCAL1 MBTPS2 TREM2 ITIH4 BARD1 KCND2 HSP90AA1 ARMCX3 SCN1B CHI3L2 BOLA2B SNRPN ZNF276 CDH20 SLC30A9 NBPF3 GTF2H3 TXNL1 GAB1 FOXP1 NUDT16 CAPRIN2 ZNF23 NRIP1 NDUFS1 ARHGAP12 USP33 ALG5 GLO1 CERS5 AFF4 PTPRZ1 FZD3 SLC9A7 PCNP FGF12 AMOT ANKRD12 CAPN2 COMT SMARCC2 PRUNE2 DAAM2 ATG2B SERPINA3 ZC3HAV1 KIF1A PLAAT4 TM9SF3 DSE ENPP5 DYNLT1 ADCYAP1R1 CMTM1 DHX8 SYDE1 MIOS COPS5 MGAT5 HLTF PCDHGC3 CDK13 BRINP1 SMIM7 RB1CC1 ZNF76 CPNE3 RFFL FOS NCBP2 BRCA1 HSDL2 ZBTB34 PROX1 PLEKHB1 HADHA NOL10 HBP1 ALDH2 LPIN1 SERPINE2 TACC1 SFMBT1 ACTR8 ANKRD11 MTCH2 FAM13C NCOA1 KDM5B BCAN SIN3B BCL6 ZFYVE21 MTHFD1 WWTR1 SKIL UBR4 BRMS1L PRH1 SERINC5 UBXN2A PDLIM5 FASTKD4 MAGED2 PJA2 CDKN1B NARS1 CDV3 SCAPER COPS9 SMARCA1 DHX9 CLSTN1 MEGF9 GNA12 TMCC1 DBNL CD46 NAB1 KIF5A CLDN11 SAR1A ARHGAP42 CRYAB TRMT11 ARSB ARHGEF11 HERPUD1 PHRF1 PGM3 CNNM2 GSTM3 ZNF286A SETX ARGLU1 SSPN ATP6V1H ZNF735 PTPA IDI1 ITM2C CLASP2 PDXK ZBTB47 GLG1 UTP18 ATP6V0A1 GPAT4 ATP7A GPM6B B2M ZCCHC10 STARD9 ASPHD2 MRE11 TCF25 DUT SLC35A3 SYNM TRIP12 KIDINS220 RPS5 SNAPC1 LIFR RPGRIP1L KPNA3 ARNT2 KIF3C TMEM132A PTTG1IP MFSD1 URI1 SCAND1 CCDC7 HSP90AB1 RPP14 FBXW2 NELFCD NDUFA7 TUBA1B
Column: pone.0175638.s005.xlsx-PA4_preliminary-list-Fusion_gene_symbol_1
Caption: data. Hence, the location of coding predicted fusions from the final list by FusionCatcher (**S2 Table**)  FusionCatcher candidate output lists.(XLSX)  Click here for additional data file

Paper: PMC5407815 (part 2 of 3)
